Paper: PMC8403340
Source: Rummagene, which extracts columns of genes from supplementary tables. Genes are given as human symbols even where the study used another organism, and not in the table's order.

Column: v1.xml-Table_3-Symbol
Genes (11): GRIA1 GRIA3 GRIA4 GRIN2A GRIN2B GRIP1 GRM1 GRM3 GRM4 GRM7 GRM8

Column: v1.xml-Table_4-Gene
Genes (16): GRIA1 GRIA2 GRIA3 GRIA4 GRIK1 GRIK2 GRIK3 GRIK4 GRIK5 GRIN1 GRIN2A GRIN2B GRIN2C GRIN2D GRIN3A GRIN3B

Column: v1.xml-Table_5-Calcium_channels_and_binding_proteins
Genes (23): ANO9 CABIN1 CACNA1B CACNA1D CACNA1E CACNA1G CACNA1S CALN1 CDH12 CDH23 CDH9 DCHS2 FBN2 MYLK MYOF OTOF PCDH20 PCDHA1 PCDHA2 PCDHA3 RYR1 RYR2 RYR3
